Paper: PMC3883430
Gene lists read by software from the paper's tables and supplementary files (Rummagene). Names were converted to human gene symbols, whatever the organism studied; row order is not kept.

Column: v1.xml-Table_1-Gene
Genes (16): NAT2, TRIB1, LIPG, SORT1, CETP, ANGPTL3, LPL, LIPC, IRS1, LDLR, LPA, KLF14, ANKS1A, ABO, LCAT, ABCA1
